Paper: PMC8814637
Source: Rummagene, which extracts columns of genes from supplementary tables. Genes are given as human symbols even where the study used another organism, and not in the table's order.

Column: LSA-2022-01371_TableS5.xlsx-ISGs_Martin-Sanchoetal2021-Unnamed_1
Genes (64): ANGPTL4, APOL2, APOL4, B4GALT5, BMAL1, BST2, CASP7, CCND3, CLEC4D, CNP, CRP, DDX60, DNAJC6, ELF1, ERLIN1, ETV6, FGD2, FNDC4, FZD5, GBA3, GBP3, GNB4, GSDMD, HSPA8, IFIT1, IFIT3, IFIT5, IFITM2, IFITM3, IL11, IL4I1, ISG15, ISG20, JADE2, LY6E, MAX, MLKL, MSR1, MYD88, NAPA, NRN1, NT5C3A, PIK3AP1, RAB27A, RAB39A, REC8, RETREG1, RGS22, RSAD2, SPATA13, SPATS2L, ST3GAL4, STAT1, STAT2, SUSD3, TAGAP, TENT5A, TENT5C, TMEM268, TRIM21, UBD, UPP2, USP18, ZBP1

Column: LSA-2022-01371_TableS2.xlsx-DTC_MERS-CoV_107-Gene_Symbol
Genes (96): ADNP, AHCY, AKAP17A, ALDH3A1, ALG2, ANP32E, ANXA6, ARHGEF10, ATAD3B, ATXN2L, BCL2L13, BET1, CARM1, CDKN2A, COBL, COPS4, COX8A, CTIF, DESI1, DIS3, DNAJC11, DNAJC19, DNAJC9, DOCK9, DPYSL2, DVL2, ECHDC1, EP400, ERCC5, EXOSC10, FYCO1, GADD45GIP1, GALNT2, GMPR2, GNL2, GNL3, GRB10, HCFC1, HDAC4, HDDC2, INTS3, KIF14, KPNA6, LARP4B, LRRC8D, MAP2K4, MBD2, MET, MGMT, MRPL4, MTCH1, MTIF3, NOL9, NUP35, NUP54, NUTF2, PABPC4, PDLIM1, PDLIM2, PDSS1, PITRM1, PKN2, PLCG1, PPOX, PQBP1, PREPL, PRMT5, PSME2, PTCD2, RAB14, RABGAP1, RANBP10, RBM12, RHOT1, RPL10A, RPL13, RRAGC, SAE1, SDF2L1, SMARCC2, SMS, SNRPA, SORBS3, SUGP1, SYNE1, TMEM109, TMEM70, TMX3, TRMT10C, TSFM, TTC27, USP24, USP48, VPS33A, VPS39, ZNG1B

Column: LSA-2022-01371_TableS2.xlsx-PTC_MERS-CoV_107-Gene_Symbol
Genes (94): ABL1, ACAD10, ACAT1, ANXA8L1, AP4E1, ARAP1, ARID1B, ATG4B, BKGD, CACUL1, CDK16, CHPF, CLASRP, CNPY2, COG7, DCPS, DNAJA2, DNM1L, DOHH, DYNC2H1, EEF1B2, EIF3H, ERCC5, FASN, FASTKD5, FXR1, GABPA, GADD45GIP1, GNAQ, GNB4, GORAB, GORASP2, GRB10, H6PD, HLCS, HNRNPH1, HSD17B7, IARS2, INTS2, INTS4, KCTD5, KIF15, LBR, LCMT2, LDLR, LONP1, LRIF1, LTN1, MBD2, MED14, MLYCD, MRPL4, MX1, NAB1, NDC80, NSA2, NUP35, NUP37, NUP50, PARP9, PDF, PELP1, PIH1D1, PQBP1, PRMT5, PRRC2A, PSME2, PSPH, PTGES2, RAB27B, RAB30, RABL6, RER1, RFC1, RNPS1, RTN4IP1, SCAF11, SLC25A10, SLC30A7, SLC9A6, SNRPA, ST3GAL1, SUGP1, SURF1, TAF6, TTPAL, TUBB3, TUBB6, UBAP1, UNK, USP33, ZDHHC13, ZWILCH, ZZEF1

Column: LSA-2022-01371_TableS2.xlsx-DTC_SARS-CoV-2_105-Gene_Symbol
Genes (93): AGPAT3, APOL2, BAZ1A, CASP7, CCND3, CD274, CD47, CNP, COG6, CTNNBL1, DDX60, DDX60L, DEGS1, EHD4, EIF2AK2, EPSTI1, FYTTD1, GBP1, GTPBP1, HELZ2, IFI16, IFI35, IFIH1, IFIT1, IFIT2, IFIT3, IFIT5, INPP5K, INTS15, IRF9, ISG15, ISG20, LAP3, LGALS8, LGMN, LNPEP, LYSMD2, MLKL, MOV10, MX1, MYD88, NAPA, NDUFB10, NMI, NUB1, OAS2, OAS3, OASL, OPTN, PARP12, PARP14, PARP9, PLSCR1, PML, PNPT1, PPP6C, PSEN1, PSMB10, PSMB8, PSMB9, PSME1, PSME2, RAB8B, RIGI, RNF213, RSAD2, SAMD9, SAMHD1, SCARB2, SCIN, SLFN5, SP100, SP110, SPATS2L, SPTLC2, STAT1, STAT2, TAP1, TAP2, TAPBP, TDRD7, TLL2, TNFSF10, TNFSF13, TRADD, TRIM14, TRIM21, TRIM22, TRIM25, TRIM5, WARS1, XRN1, ZNFX1

Column: LSA-2022-01371_TableS2.xlsx-PTC_SARS-CoV-2_105-Gene_Symbol
Genes (92): APOL2, BAZ1A, CAMK2D, CASP1, CD274, CD47, CNP, COG6, DDX20, DDX60, DDX60L, EHD4, EIF2AK2, EPB41L3, EPSTI1, ERAP1, FYTTD1, GBP1, HELZ2, HLA-C, IFI16, IFI35, IFIH1, IFIT1, IFIT2, IFIT3, IFIT5, IL4I1, INPP1, ISG15, ISG20, LAP3, LGALS3BP, LGALS8, LGMN, MLKL, MOV10, MRPL37, MX1, MYD88, N4BP1, NAPA, NBN, NMI, NUB1, OAS2, OAS3, OASL, OPTN, PARP12, PARP14, PARP9, PLSCR1, PML, PNPT1, PSMB10, PSMB8, PSMB9, PSME1, RAB43, RAB8B, RIGI, RNF114, RNF213, RSAD2, SAA1, SAMD9, SAMHD1, SCARB2, SCIN, SH3GLB1, SLFN5, SP100, SPATS2L, STAT1, STAT2, STAU1, TACSTD2, TAP1, TAP2, TAPBPL, TNFSF10, TRAFD1, TRIM21, TRIM22, TRIM25, TRIM26, TRIM5, UNC93B1, WARS1, XRN1, ZNFX1

Column: LSA-2022-01371_TableS4.xlsx-Fig_4A_75sharedproteins-Proteins_mimicking_viral_profile_in_both_SARS-CoV-2_infected_PTCs_and_DTCs_Fig_3B_and_Fig_4A
Genes (75): APOL2, BAZ1A, CD274, CD47, CNP, COG6, DDX60, DDX60L, EHD4, EIF2AK2, EPSTI1, FYTTD1, GBP1, HELZ2, HLA-E, IFI16, IFI35, IFIH1, IFIT1, IFIT2, IFIT3, IFIT5, ISG15, ISG20, LAP3, LGALS8, LGMN, MLKL, MOV10, MX1, MYD88, NAPA, NECTIN2, NMI, NT5C3A, NUB1, OAS2, OAS3, OASL, OPTN, PARP12, PARP14, PARP9, PLSCR1, PML, PNPT1, PSMB10, PSMB8, PSMB9, PSME1, RAB8B, RIGI, RNF213, RRBP1, RSAD2, SAMD9, SAMHD1, SCARB2, SCIN, SLFN5, SP100, SPATS2L, STAT1, STAT2, TAP1, TAP2, TNFSF10, TRIM21, TRIM22, TRIM25, TRIM5, TYMP, WARS1, XRN1, ZNFX1
